Gene lists read by software from the paper's tables and supplementary files (Rummagene). Names were converted to human gene symbols, whatever the organism studied; row order is not kept.

Genes (5): ATF6B CREB3L1 HSD17B3 RPS6KA1 SRC
Column: 12885_2018_4182_MOESM1_ESM.docx-0-Gene; 12885_2018_4182_MOESM1_ESM.docx-7-Gene
Caption: Kyoto Encyclopedia of Genes and Genomes (KEGG; http://www.genome.jp/kegg/) [9]; the following pathways were selected: hsa00**1**  Table S1. List of selected SNPs, Table S2. Relationship among reproductive factors and breast cancer stratifying by rs2229712 genotype; odds ratios adjusted for propensity score, menopausal status and the remaining variables in the table, Table S3. Relationship among reproductive factors and breast cancer stratifying by rs1269851 genotype; odds ratios adjusted for propensity score, menopausal status and the remaining variables in the table, Table S4. Relationship between reproductive factors and breast cancer stratified by rs2026001 genotype; odds ratios adjusted for propensity score, menopausal status and the remaining variables in the table, Table S5. Relationship between reproductive factors and breast cancer stratified by rs35652107 genotype; odds ratios adjusted for propensity score, menopausal status and the remaining variables in the table, Table S6. Relationship between reproductive factors and breast cancer stratified by rs6018027 genotype; odds ratios adjusted for propensity score, menopausal status and the remaining variables in the table, Table S7. Distribution of the genetic score, Table S8. List of pathways which the analyzed genes are involved in. (DOCX 43 kb)

Paper: PMC5848450
